Paper: PMC7606976 (part 1 of 3)
Gene lists read by software from the paper's tables and supplementary files (Rummagene). Names were converted to human gene symbols, whatever the organism studied; row order is not kept.

Column: Data_Sheet_8.XLSX-Mutation-Cluster_I
Caption: and RPPA data to identify key multi-omics features driving different ROS metabolism (Figure 4, **Supplementary Table 8**)  Click here for additional data file
Genes (8): IDH1, PIK3R1, EGFR, FUBP1, IDH2, CIC, ATRX, PTEN

Column: Data_Sheet_8.XLSX-Mutation-Cluster_II
Caption: and RPPA data to identify key multi-omics features driving different ROS metabolism (Figure 4, **Supplementary Table 8**)  Click here for additional data file
Genes (12): RBMXL3, RB1, TTN, PIK3CA, BRAF, SYNE1, TTC28, LRP1B, NRAS, FOXA1, FMN2, SLC8A1

Column: Data_Sheet_8.XLSX-Mutation-Cluster_III
Caption: and RPPA data to identify key multi-omics features driving different ROS metabolism (Figure 4, **Supplementary Table 8**)  Click here for additional data file
Genes (584): SLC26A3, SCFD1, RBM10, ACACB, DCHS1, DNAH11, TIE1, GPRASP1, MAGEC3, SLMAP, TLR5, NUGGC, ADAMTS20, ZNF106, NBAS, DOCK5, COL4A2, ALDH1L1, SRCAP, ADAD1, DNAH12, HK3, OR2H1, ADAMTS14, TUT7, MRC1, WDR87, TRPS1, RGS12, IPO4, CAPN6, PTPRZ1, FAT4, TEX14, MYH4, ADCY5, CRTC1, XYLT1, GPC3, ZNF619, SPTA1, COL7A1, TNR, OBSL1, TSLIG3A, PCLO, GPRASP2, SEZ6L, ANK1, PRAMEF17, STK24, ASAP3, TTK, NIPA2, INTU, SI, ARID1A, AKAP12, NDC1, KDR, RBM27, PCDHGB6, BTAF1, FGD5, CDH2, MMP10, ZAN, ANK2, PHF2, TRIP13, TAF1L, ZNF735, CNTNAP5, DOCK2, SLFN11, HMCN1, CDH10, PLXNA4, DCAF8, PIK3R1, SORCS2, PAGE2, COL4A5, MAGEC1, SOS2, USH2A, ABCC11, XIRP2, ERICH3, BRCC3, ITGB4, HS6ST2, ST3GAL6, MYO10, TDRD12, MAGI2, OBSCN, TRERF1, KMT2B, COL6A3, TENM2, ABCA7, CERCAM, ZNF518B, GALNT8, COL11A1, NISCH, NAV3, SGO1, FLG2, ADNP2, CACNA1B, PTGER3, ZNF658, RTCB, PHF13, CCDC138, SLCO5A1, DCSTAMP, RPL22, TACC2, MYH14, TEAD2, ATXN7L1, RNF150, DNAH2, PCDH12, ZNF280A, COL6A6, TCHH, ABCA10, PRKCB, EPG5, LSR, MRE11, PHOX2B, PSME4, NCKIPSD, TRIM6, ZC3H13, INTS2, MAP3K13, TSHZ3, ITGA1, TRIM29, OTOF, BIRC6, FAT3, SLITRK5, ZEB2, UGT3A2, PTGS2, MTMR10, HPS5, ITGA7, SPHKAP, DOCK10, RBM4, KIFBP, KIF14, ZNF609, KATNIP, CHD4, FBXW7, NID1, SETX, ZNF804B, ANKS1B, POLE, CREBBP, FTO, SPZ1, IQGAP1, MTTP, RBP3, EFCAB5, GLUD2, EIF2AK4, MSH6, KEAP1, SMAD4, PSEN1, TAF7L, SPRTN, CNTRL, ATP8B1, FLNC, GRM6, PPID, CCDC160, EGFR, TNFAIP1, LIN54, TMPRSS11F, RPAP3, NR0B1, PWP1, DHX40, RYR2, COL25A1, SDK2, SLCO6A1, ABCA1, VHL, SLITRK1, OR2F2, LAMA1, EID3, ATP7B, PEG3, ACADL, ARHGEF40, ICE2, IGSF1, PTPRR, SORCS3, KIAA0825, GUF1, ITPR1, PRRT2, FHOD3, TNRC6A, ADGRL2, TRIM45, SLC3A2, CD200R1L, ADAMTS12, PDIA5, LARP4B, ROCK1, DNAAF9, EIF5B, SMC3, NUP98, POLD2, FOXG1, CHD9, ASTN1, NALCN, ADGRG4, UNC80, ZNF2, PRDM8, PCM1, DSEL, CUL1, CDH9, RANBP2, ROBO2, BCORL1, UNC45B, EHD2, TG, MYCBP2, RP1L1, SLC26A2, KCTD15, SNAP91, CTSW, CRACD, TREH, SMAD1, LRP1B, NES, TBCD, ATP2B3, C1orf116, ZNF831, DOCK11, RAG1, CSMD3, WWC3, DISP1, ATM, PTPRD, PRKDC, CAND1, KIF12, SKOR1, PAPPA2, LTBP3, DNAH10, GCN1, IGSF10, EGF, SRPRA, INSR, DOCK9, ANKRD26, EVI5, GPATCH8, SMARCC2, GABRQ, ZNF521, PCDH17, PTCHD3, SHANK2, ZBTB20, HERC2, TMEM181, ZNF454, TRPV3, ADGRB3, KCNN3, CACNA2D4, RFC1, MUC16, DCLRE1A, ZNF841, PKD1L2, ZNF536, NBEA, KCNH7, TEK, CAVIN1, EBF2, ACTN2, ROBO3, TTN, TEX15, UBA6, SV2A, NKAPD1, SPAG1, USP44, TDRD7, F2, NAA16, ABTB3, UBR3, PBRM1, VWA3A, KCNMA1, SEZ6, TRIM69, RELN, USP6, NFASC, SMARCA1, ERBB4, ANLN, CWC27, PROS1, ZNF860, ZC3H6, LOXHD1, PDE6A, GPR161, JHY, UNC13C, BSN, CAMK1G, BICRAL, SLC39A6, FRYL, CFAP221, STAB1, SACS, HAT1, IRF2, SPACA3, KIF17, IGSF3, EP400, TYRP1, CDC14A, FAM47C, NTRK2, GABRA1, SV2C, HTR3B, EIF3J, SLC6A15, THSD1, ADGRV1, SMARCA4, ZNF280D, FGD6, ZFP28, IFFO1, PIK3CA, NOS1, FMN2, AP4B1, HPSE2, KRAS, PREPL, AXIN2, NCF2, TIAM1, ADGRL3, DNAJC10, COL5A2, CELSR3, XYLT2, RNF20, CLMP, NRXN1, CEP83, VAV2, OR10W1, RYR1, SIGLEC1, PTPRN2, ZEB1, SERPINB3, ADAMTS18, SOX9, GPR26, CDHR4, OVCH1, GPR158, B2M, CHD6, FBN2, ADAM12, SLC8A1, ZFHX3, FAT1, SERPINB2, CSMD2, ZFP90, EYS, ATP11C, GRIK4, PCDHA4, SCAF8, SUPT16H, COPS3, STRIP1, UBR4, TBL1XR1, TNFRSF19, SNTG2, TLR10, PCDHA9, PDZD2, ZSWIM8, CTNND2, SCN11A, PRAMEF18, HIVEP1, ZNF208, PTPN23, MGA, MAPRE3, ATOSA, POM121L2, TTC3, PSMD2, FGD1, ERCC6L2, APC, RNF8, PCDHGA7, MYSM1, ZFHX4, TTC28, SMG1, SPEG, MTREX, TRPM8, CUBN, TASOR2, PCDH15, PLXNA3, ZP4, GRIK2, SHPRH, HIVEP2, PLXNB1, BLTP1, DYNC1H1, PHLPP1, PML, KBTBD6, RAD51AP2, PLEKHM1, TUT4, ERICH6B, ENTREP3, ZMYM3, MYO15A, MCPH1, FRMPD1, MYO18A, MAX, DNAH14, BRAF, PTPN22, KIF27, NRXN3, ABCA13, CHL1, NUP43, ANK3, TOPAZ1, NUP42, OLFML2B, KIAA1549, EIF2AK3, WDFY4, DNAH6, KCNU1, EGR2, DDX46, SLC12A4, CACNA1E, PXDNL, CNOT1, GPR87, TRIM77, CEP164, FCHO2, RYR3, LAMB3, RPTOR, SAMD4A, CTNNA2, NEB, ALK, CTCF, MINK1, OR4C16, FANCM, HTT, ALG10B, SEMA3G, NEDD4L, MTCL1, POLR1A, MUC17, FBXL7, MYBPC3, TAP2, RBFOX1, MXRA5, NPHP4, ZNF334, COPA, USP2, KRR1, FARP1, ALPK2, PTEN, INSRR, CCDC178, DNM1L, TRIM66, NID2, CTTNBP2, WNK2, AKAP9, TENM3, EPHA6, POTEF, DOCK3, SYNE1, PARP2, MUC4, SLK, DYNC2H1, PDE7A, PCDH11X, MYO16, DYSF, CPVL, HACL1, MASTL, DMXL2, SPART, OR4C6, CSMD1, ZNF469, SCLT1, LRTM3, INTS1, PCDHGC4, ZDHHC15, IPO8, CTNNB1, SECISBP2L, MYOM2, RNF6

Column: Data_Sheet_8.XLSX-Mutation-Cluster_V
Caption: and RPPA data to identify key multi-omics features driving different ROS metabolism (Figure 4, **Supplementary Table 8**)  Click here for additional data file
Genes (10): TTN, APC, PBRM1, VHL, LRP1B, PIK3CA, CSMD3, TP53, KRAS, SMAD4

Column: Data_Sheet_8.XLSX-Mutation-Cluster_VII
Caption: and RPPA data to identify key multi-omics features driving different ROS metabolism (Figure 4, **Supplementary Table 8**)  Click here for additional data file
Genes (6): MUC16, CTNNB1, APOB, ALB, HMCN1, PCLO

Column: Data_Sheet_8.XLSX-Mutation-Cluster_VIII
Caption: and RPPA data to identify key multi-omics features driving different ROS metabolism (Figure 4, **Supplementary Table 8**)  Click here for additional data file
Genes (21): TTN, DRC10, FAM135B, PCDH15, CTNNB1, KEAP1, RYR3, PTEN, USH2A, PIK3R1, MUC16, SPOP, OR51G2, FMN2, NFE2L2, SPHKAP, SYNE1, LRP1B, SLCO1C1, PIK3CA, CSMD3

Column: Data_Sheet_8.XLSX-CNV-Cluster_I_Deletion; Data_Sheet_8.XLSX-CNV-Unnamed_4
Caption: and RPPA data to identify key multi-omics features driving different ROS metabolism (Figure 4, **Supplementary Table 8**)  Click here for additional data file
Genes (27): ELAVL2, KLHL9, IFNE, IFNA2, IFNA1, DMRTA1, SOX6, IFNA4, HACD4, IFNA21, IFNA8, CDKN2B, IFNA6, MTAP, IFNA17, FOCAD, C11orf58, IFNA16, IFNA13, IFNA5, IFNA10, IFNB1, IFNA14, IFNA7, IFNW1, CDKN2A, IZUMO3

Column: Data_Sheet_8.XLSX-CNV-Cluster_II_Amplification
Caption: and RPPA data to identify key multi-omics features driving different ROS metabolism (Figure 4, **Supplementary Table 8**)  Click here for additional data file
Genes (400): PIP5K1A, CPT1A, EIF2B5, ABCC5, ALG3, H3C14, MRPL9, PAK2, SOX2, AHSG, LCE3E, SF3B4, SPATA16, SPTBN2, BBS1, RTP2, TFRC, SLC7A14, MYC, UNC93B1, PI4KB, CGN, DEPTOR, SI, C3orf70, RPS6KB2, FBXO45, DVL3, MCF2L2, ACY3, GJA8, AHRR, FAM43A, BOLA1, ST6GAL1, FGF12, TATDN1, TPPP, PDE4DIP, MASP1, PPP6R3, TNFSF10, OSTN, FLG, POLR2H, FETUB, MCCC1, LCE3B, SEC62, CERS2, RUBCN, USP13, TPCN2, SYT12, EPHB3, POU5F1B, ECT2, PYDC2, PPP1R2, FADD, EHHADH, SERPINI1, SENP2, B3GNT5, TYW2, RFX5, TBL1XR1, TMEM134, APOD, MRGPRD, NCBP2, LRP5, LYSMD1, BCHE, THEM4, HTR3C, IGF2BP2, VPS45, NKD2, H2AC21, PELI3, CRCT1, NDUFV1, NBPF19, SNX31, MUC4, MYNN, ZNF639, TBCCD1, WASHC5, ATP11B, FGF4, TNK2, SSH3, POGZ, FER1L6, TCIRG1, PCYT1A, ZDHHC11, CABP4, SLC2A2, KCNMB2, PIGZ, ATP13A5, BRD9, MRPL21, PSMD2, ZBBX, MTMR11, RTP4, RTP1, SAMD7, WDR49, TMOD4, GHSR, RBM14-RBM4, CLDN11, NUDT8, SLC51A, PITPNM1, CLCF1, TP63, CIART, CAMK2N2, ACAP2, SQLE, ALDH3B2, PSMB4, GSDMC, CCDC87, CPN2, CRNN, CDK2AP2, PDCD6, CHD1L, LCE3D, RPL22L1, RPL39L, PLEKHO1, HES1, FYTTD1, HRG, RNF168, CTSF, HORMAD1, LPP, FGF19, PPFIA1, RIIAD1, FCGR1A, SERPINI2, UBXN7, HRNR, MRGPRF, SPTSSB, MRPS21, LCE5A, NCEH1, POLD4, C11orf24, FBXO32, BNIPL, TCHH, ENSA, LINGO4, NBPF11, ACTN3, PRKCI, KDM2A, ANXA13, KCNMB3, BCL9, TMEM41A, H3C13, ABCF3, TRIP13, CLDN16, S100A10, RFC4, PPIAL4G, SKIL, CEP72, MB21D2, TMEM44, DNAJB11, GAL, VPS72, LRATD2, MTSS1, H4C15, ZNF687, EXOC3, MAP3K13, RPRD2, GNB4, NLGN1, TDRKH, DNAJC19, KLHL6, ALDH3B1, CCDC127, CLDN1, MRPL47, CLCN2, RORC, SDHA, FLG2, SETDB1, ANO1, IL1RAP, YEATS2, TRA2B, APH1A, LRRC34, PC, TTC14, LRRIQ4, GRK2, ETV5, PRKAB2, RBM4, SNX27, B3GALNT1, MAGEF1, NAALADL2, C2CD4D, CCDC50, SLC6A18, NRROS, SEMA6C, ZNF572, ANP32E, NBPF9, LRRC31, FNDC3B, C1orf56, ZDHHC11B, THPO, MELTF, TOP6BL, EIF4G1, TBC1D10C, ECM1, SLC9A3, WDR53, RAD9A, TNIK, PDCD10, ACTRT3, SLITRK3, NSMCE2, SELENBP1, ATAD2, KMT5B, PIK3CA, AIP, RCE1, CELF3, KNG1, CCS, OPA1, GJA5, NDUFB9, CTSS, ADIPOQ, FGF3, LIPH, KLHL38, H2AC20, TRIB1, DYNLT2B, ARNT, EIF4A2, LSG1, MYEOV, PHC3, OAZ3, THEM5, TMEM65, HTR3D, ANKRD46, PTPRCAP, EIF5A2, XXYLT1, SHANK2, PLAAT1, PRUNE1, ATP13A4, ANXA9, BCL6, ATP13A3, HTR3E, H3C15, MFN1, RNF139, H2BC18, PEX5L, FAM91A1, LRCH3, TMEM207, GPHRB, C1orf54, LRRC15, CTTN, TARS2, SLC12A7, CARNS1, TESMIN, ZMAT3, LRRC14B, C11orf86, LAMP3, GSTP1, ADAMTSL4, DGKG, DLG1, ASAP1, OTOL1, KLHL24, TERT, TMEM212, SLC6A19, CORO1B, NBPF12, NTAQ1, CTSK, CCND1, DRC9, ACP6, PLEKHG4B, DPP3, CABP2, LCE3A, MINDY1, IGHMBP2, ANKRD13D, FXR1, RHOD, RPTN, CDC42SE1, LMLN, CRYGS, SST, NMD3, PRPF3, MCL1, PARL, TM4SF19, CYRIB, ECE2, DCUN1D1, VWA5B2, CHKA, NDUFB5, GOLIM4, VPS8, GP5, GMNC, PIGX, AP2M1, MUC20, NBPF14, GOLPH3L, P3H2, SENP5, GPR160, LTO1, CEP19, CHRD, TIPE2, BDH1, TBX10, MLLT11, H4C14, SV2A, ZDHHC19, TUFT1, PSMD4, S100A11, TPRG1, ACTL6A, RPL35A, MECOM, MRPL11, RBM14, FAM131A, SMCO1, LCE3C, UTS2B, MAP6D1, CA14, OTUD7B, FMO5, GPR152, TCHHL1, NDUFS8, GDPD4, GABPB2, PLD1, H2BC21

Column: Data_Sheet_8.XLSX-CNV-Unnamed_7
Caption: and RPPA data to identify key multi-omics features driving different ROS metabolism (Figure 4, **Supplementary Table 8**)  Click here for additional data file
Genes (405): GPR152, ASAP1, CIART, TPCN2, ANXA13, FGF3, FNDC3B, PYDC2, PPFIA1, CCND1, B3GALNT1, TERT, BNIPL, RPS6KB2, TFRC, KMT5B, CDK2AP2, GMNC, NKD2, TCHH, MYEOV, POLR2H, APH1A, MAGEF1, MUC20, ZMAT3, ZNF639, UTS2B, SLC6A19, H4C14, ACY3, H3C14, LRRIQ4, RPL22L1, MRPL9, EIF4G1, ECE2, CABP4, RTP1, ST6GAL1, NBPF12, NCEH1, TIPE2, DYNLT2B, EIF4A2, MRPL21, CLCF1, LRRC34, TCIRG1, SNX27, ECT2, CELF3, SKIL, RTP4, LYSMD1, SLITRK3, NDUFB5, GSTP1, WDR53, NBPF19, MRPS21, GHSR, SST, DVL3, ALDH3B1, PDCD10, FETUB, APOD, TUFT1, LCE3E, CCDC39, FXR1, GJA8, TRA2B, MYNN, GPR160, MTSS1, H4C15, NUDT8, CARNS1, UBXN7, SEMA6C, RPL35A, SMCO1, BOLA1, CTSS, NDUFV1, PC, EPHB3, LRCH3, FAM43A, ZNF687, MRPL11, NTAQ1, ACTN3, AHSG, TBL1XR1, ECM1, CEP72, PSMB4, PITPNM1, CHD1L, SAMD7, LCE3B, MRGPRF, LRRC15, SCNM1, ANKRD13D, CERS2, POLD4, NMD3, ZDHHC19, MRGPRD, USP13, PLEKHO1, LMLN, ENSA, ARNT, TDRKH, RCE1, HRG, H2AC21, RNF168, RBM4, ANXA9, FGF19, ZBBX, PLAAT1, GPHRB, RBM14-RBM4, MCCC1, DGKG, NBPF9, BCHE, RAD9A, CLDN11, C11orf86, EIF2B5, LRATD2, WDR49, S100A11, RFX5, OPA1, PDCD6, CRNN, FLG, SLC6A18, PIGX, PRUNE1, GDPD4, TRIB1, HRNR, GSDMC, TBCCD1, MFN1, ANO1, SHANK2, SETDB1, HORMAD1, HES1, SNX31, NCBP2, TMEM41A, MLLT11, PIP5K1A, VPS72, GOLPH3L, SPATA16, CAMK2N2, ADAMTSL4, WASHC5, SYT12, CGN, PLEKHG4B, CYRIB, ACTRT3, ANP32E, TNK2, SI, KLHL6, RFC4, GNB4, C1orf54, ZDHHC11, PCYT1A, GABPB2, FADD, CTSF, TPRG1, AIP, LPP, ZNF572, CCDC127, ABCC5, KCNMB3, ADIPOQ, FGF12, TARS2, LIPH, TMEM134, NBPF14, ATP13A4, OTOL1, RHOD, SLC9A3, SPTBN2, MINDY1, VWA5B2, H2BC18, SV2A, CCDC50, CRCT1, ATP11B, RBM14, UNC93B1, DLG1, MRPL47, ACAP2, PARL, LRRC31, EHHADH, TBC1D10C, SENP5, RPTN, PIGZ, IGHMBP2, S100A10, EXOC3, ABCF3, LSG1, H2BC21, TNFSF10, ACP6, NBPF11, CCDC87, CLDN1, XXYLT1, H3C13, OTUD7B, ETV5, ACTL6A, B3GNT5, SENP2, CTTN, MECOM, CDC42SE1, LRRC14B, RPL39L, P3H2, PPP1R2, PRPF3, THPO, RUBCN, BBS1, PRKAB2, DNAJC19, ALG3, CHRD, RTP2, GRK2, SLC51A, H3C15, FYTTD1, CEP19, TESMIN, TMEM65, NSMCE2, MCL1, CRYGS, LTO1, SLC12A7, RPRD2, SERPINI1, C11orf24, AP2M1, MASP1, PAK2, ATAD2, NRROS, SLC2A2, HTR3D, PHC3, CLCN2, TBX10, FGF4, LCE3D, THEM5, TMEM44, RIIAD1, SERPINI2, SSH3, DCUN1D1, DRC9, DNAJB11, SELENBP1, PI4KB, ATP13A3, PPIAL4G, FBXO45, TMEM212, SQLE, FAM131A, KLHL38, PELI3, DEPTOR, C3orf70, TNIK, CHKA, KDM2A, TPPP, MB21D2, TP63, IGF2BP2, THEM4, TOP6BL, PPIAL4C, AHRR, C2CD4D, GAL, PLD1, LCE3C, SDHA, TATDN1, PPP6R3, SPTSSB, TTC14, VPS8, NDUFS8, H2AC20, PSMD4, CLDN16, SF3B4, H2AC18, PSMD2, MCF2L2, H2AC19, ALDH3B2, LRP5, NDUFB9, DPP3, OAZ3, FBXO32, CPN2, TMEM207, MTMR11, TMOD4, KNG1, FAM91A1, SLC7A14, HTR3E, POU5F1B, GJA5, FER1L6, C1orf56, FLG2, MAP3K13, MYC, CTSK, OSTN, RORC, BCL6, PRKCI, VPS45, PDE4DIP, YEATS2, CABP2, HTR3C, GOLIM4, NLGN1, ZDHHC11B, CCS, MAP6D1, POGZ, LINGO4, MUC4, LCE3A, MELTF, ATP13A5, EIF5A2, ANKRD46, LAMP3, LCE5A, FCGR1A, TCHHL1, GP5, BCL9, NAALADL2, TM4SF19, TRIP13, PIK3CA, KCNMB2, TYW2, CA14, FMO5, BRD9, KLHL24, CPT1A, CORO1B, PEX5L, SEC62, RNF139, PTPRCAP, IL1RAP, SOX2, BDH1

Column: Data_Sheet_8.XLSX-CNV-Cluster_II_Deletion; Data_Sheet_8.XLSX-CNV-Unnamed_10
Caption: and RPPA data to identify key multi-omics features driving different ROS metabolism (Figure 4, **Supplementary Table 8**)  Click here for additional data file
Genes (197): MIER2, MED16, GRIN3B, MOB3A, LCP1, EBPL, EPSTI1, PTEN, PIAS4, PLIN4, FSTL3, THOP1, RAX2, ENOX1, DAZAP1, ATCAY, HCN2, EEF2, CHAF1A, CNN2, MED4, REEP6, PEAK3, CACTIN, APC2, CPB2, MBD3, SEMA6B, BSG, KPNA3, HDGFL2, CYSLTR2, STAP2, MAP2K2, GNG7, SLC39A3, C19orf25, DLEU7, REXO1, JSRP1, STK11, FAM124A, TPT1, APBA3, AGAP1, SETDB2, LRCH1, PLPP2, ABHD17A, MEX3D, MYDGF, CFD, DNAJC15, NUDT15, MPND, KCNRG, GNA11, TPGS1, GIPC3, DGKH, SPMAP2, B3GNT7, LMNB2, HTR2A, PALM, GTF2F2, OAZ1, FSD1, GPALPP1, FAM216B, SMIM24, AZU1, C2CD4C, INTS6, ABCA7, GNA15, LRRC63, POLRMT, SCAMP4, RUBCNL, PDE4D, ESD, SF3A2, NDUFS7, SUCLA2, MATK, FZR1, SHC2, CIRBP, GZMM, LRG1, ADAMTSL5, DNER, KLF16, UQCR11, DIS3L2, TBXA2R, PHF11, SBNO2, NUFIP1, FNDC3A, TCF3, CAB39L, CELF5, SPHKAP, ADAT3, PWWP3A, SIAH3, GBX2, TMEM259, EBI3, COG3, CBY2, SH3BP4, SERP2, SPPL2B, ZNF556, RNASEH2B, SLC25A30, R3HDM4, GPX4, FGF22, ATP8B3, OR4F17, TEKTIP1, LSM7, ARL11, KCTD4, SH3GL1, ARID3A, EFNA2, TLE5, TMIGD2, ZNF555, ERICH6B, MFSD12, ZFR2, ITM2B, ZNF554, KISS1R, FAM174C, ELANE, RCBTB2, PLK5, TIMM13, ASB18, PLPPR3, DOT1L, IZUMO4, ARL4C, SHD, BTBD2, DAPK3, GADD45B, TJP3, DPP9, SIRT6, RB1, RCBTB1, ZC3H13, PCSK4, AMH, HMG20B, MRPL54, MLNR, SPRYD7, MIDN, SERPINE3, PIP5K1C, WDR18, CBARP, POLR2E, PRSS57, CSNK1G2, RPS15, MKNK2, CDC34, CREB3L3, RNF126, AP3D1, SMIM2, ANKRD24, MADCAM1, CDADC1, ATP5F1D, PLIN5, TLE6, ARHGAP45, DIRAS1, TRIM13, ZNF57, PTBP1, LPAR6, MISP, NMRK2, TLE2, S1PR4

Column: Data_Sheet_8.XLSX-CNV-Cluster_III_Amplification; Data_Sheet_8.XLSX-CNV-Unnamed_13
Caption: and RPPA data to identify key multi-omics features driving different ROS metabolism (Figure 4, **Supplementary Table 8**)  Click here for additional data file
Genes (44): TNFSF10, SKIL, LRRC31, LRRC34, TMEM212, ENSA, FER1L6, WASHC5, ZHX1, MYC, ZHX1-C8orf76, RNF139, NDUFB9, GSDMC, PRKCI, TRIB1, CYRIB, GHSR, PLD1, ACTRT3, TMEM65, MCL1, POU5F1B, SAMD7, NSMCE2, GPR160, TATDN1, SQLE, CLDN11, ZNF572, SEC62, TYW2, MTSS1, LRATD2, FAM91A1, MECOM, ASAP1, CTSS, LRRIQ4, GOLPH3L, ADAMTSL4, PHC3, SLC7A14, MYNN

Column: Data_Sheet_8.XLSX-CNV-Cluster_IV_Amplification; Data_Sheet_8.XLSX-CNV-Unnamed_19
Caption: and RPPA data to identify key multi-omics features driving different ROS metabolism (Figure 4, **Supplementary Table 8**)  Click here for additional data file
Genes (104): TBC1D3K, PAK4, COL1A1, NFKBIB, DDX52, GMFG, LRFN1, SLFN11, LAMA3, ZFP36, COPRS, LGALS7B, SPOP, POU5F1B, ECH1, RPS16, SNRPD1, SLFN12, TMEM132E, HNRNPL, RIOK3, SYCN, TBC1D3D, IFNL1, SGCA, EME1, NPC1, KCTD1, CCNE1, C19orf12, CABLES1, LRRC59, SLC35B1, MRPS12, PPP1R9B, TAC4, ANKRD30B, NCCRP1, CCL16, URI1, PAF1, CHST9, RASL10B, SAMD4B, ACP7, SIRT2, LYZL6, ITGA3, TBC1D3E, IFNL3, TBC1D3C, TADA2A, TBC1D3, DUSP14, TTC39C, RBBP8, XYLT2, CCL15, ROCK1, VSTM2B, FAM117A, LGALS4, PEX12, CTAGE1, PLEKHG2, UTP6, KAT7, NXPH3, FBXO27, MIB1, CCL23, RDM1, GAS2L2, GREB1L, GATA6, SARS2, SUPT5H, PLEKHF1, MYO1D, DLX4, HEATR9, CCL5, MRPL27, RINL, DLX3, ESCO1, SYNRG, LGALS7, MYC, AP2B1, TBC1D3L, RMC1, CAPN12, HNF1B, ANKRD29, POP4, IFNL2, MMP28, SLC35D4, PGBDF, PDK2, ABHD3, CCL14, CCER2

Column: Data_Sheet_8.XLSX-CNV-Cluster_IV_Deletion; Data_Sheet_8.XLSX-CNV-Unnamed_22
Caption: and RPPA data to identify key multi-omics features driving different ROS metabolism (Figure 4, **Supplementary Table 8**)  Click here for additional data file
Genes (175): TCEA3, HSPG2, CAMK2N1, CEP85, ZNF593, SRSF4, MTAP, GRHL3, PAFAH2, EIF4G3, HP1BP3, LYPLA2, KAZN, MTFR1L, IFNA10, EYA3, CELA3A, STMN1, HNRNPR, NCMAP, FAM76A, AHDC1, ZDHHC18, IFNA2, IL22RA1, PPARA, IFNA16, MLLT3, GPR3, WNT4, RCAN3, SFN, TMEM50A, SRRM1, XKR8, IFNE, PAQR7, HTR1D, TUSC1, C1QC, DHDDS, USP48, GMEB1, CD164L2, SLC9A1, CLIC4, STX12, IFNA6, ECE1, CDPF1, TAF12, IZUMO3, NR0B2, SH2D5, RAB42, PLAA, RAP1GAP, LRRC19, RPL11, NBPF3, ID3, EXTL1, SRSF10, IFI6, CDKN2B, MECR, TEK, CELA3B, KDF1, EPB41, RHCE, MAN1C1, DDOST, E2F2, TEX46, TMEM200B, IFNA13, ELAVL2, PTAFR, PTPRD, STPG1, CD52, NIPAL3, OPRD1, IFT74, IFNA7, EPHA8, ZNF683, LDLRAP1, THEMIS2, CNKSR1, IFNB1, ATP5IF1, PNRC2, DNAJC8, IFNA17, MAP3K6, SLC30A2, CAAP1, HACD4, PHACTR4, GPATCH3, RPA2, PPP1R8, LUZP1, KLHL9, PDIK1L, PITHD1, FAM43B, RSRP1, HMGCL, TRIM63, FUCA1, SH3BGRL3, SYTL1, UBXN11, GPN2, RCC1, IFNW1, SELENON, ELOA, IFNA4, SESN2, PTPRU, WASF2, CDA, MACO1, SYF2, SMPDL3B, ALPL, ZBTB40, WDTC1, ASAP3, FGR, ZNF436, YTHDF2, IFNA14, MUL1, FOCAD, CDKN2A, C1QA, IFNA21, IFNA5, NUDC, MED18, CDC42, RUNX3, HMGN2, LACTBL1, TMEM222, LIN28A, AUNIP, CRYBG2, KIF17, TENT5B, PIGV, RHD, C1QB, RPS6KA1, IFNA8, KDM1A, CNR2, IFNA1, PINK1, IFNLR1, FAM110D, FCN3, GALE, CATSPER4, ARID1A, DMRTA1, TRNAU1AP, MYOM3, LDLRAD2, TRNP1

Column: Data_Sheet_8.XLSX-CNV-Cluster_V_Amplification
Caption: and RPPA data to identify key multi-omics features driving different ROS metabolism (Figure 4, **Supplementary Table 8**)  Click here for additional data file
Genes (390): MUC4, SMCO1, POGZ, ARL14, LRRIQ4, TMEM212, SACK1A, LY6L, GPR20, LIPH, TPCN2, ST3GAL1, CCND1, RFX5, CLDN11, PSMD4, SERPINI1, P3H2, ATP13A5, NSMCE2, DERL1, IL12A, UBXN7, EEF1D, ARC, VWA5B2, ALG3, PYDC2, DLG1, LY6E, LPP, PEX5L, CPN2, WDR53, TARS2, ADCY8, FAM43A, CRYGS, CTSK, MFN1, ANO1, CYP11B1, TRIB1, CYP11B2, HES1, FBXO45, ADIPOQ, CLDN1, FYTTD1, PUF60, DSCC1, EPPK1, MYNN, FGF12, KLHL38, TMOD4, EIF5A2, MAGEF1, PARL, RPL39L, DENND3, ACAP2, MAL2, PLEKHO1, PSCA, TSNARE1, TNIK, C1orf56, GSDMC, MAP3K13, SACK1H, SLURP1, PAK2, SQLE, HTR3D, ZFAT, EIF4A2, ZMAT3, ANXA13, KLHL24, EPHB3, PCYT1A, ZHX1-C8orf76, LYNX1, FXR1, PIGX, EFR3A, THEM6, RTP2, NOL11, TNK2, TOP1MT, MRPS21, MRPL21, BNIPL, KPNA2, ANXA9, KCNQ3, FGF19, KLHL6, TM4SF19, LY6D, TMEM44, POU5F1B, GOLIM4, SERPINI2, GPAA1, ATP11B, SCHIP1, PLEC, SAMD7, TNFRSF11B, NRROS, MRGPRF, ARNT, SHANK2, PPFIA1, SMC4, GHSR, EXOSC4, TRAPPC9, ZBBX, CCN4, TMEM41A, LRRC31, BCHE, NAPRT, ABCC5, OSTN, AARD, ZDHHC19, OPLAH, PRKCI, DEPTOR, OC90, RPRD2, LY6H, EIF2B5, SETDB1, MED30, ASAP1, LTO1, FGF4, TG, PSMD2, CHRD, BCL6, SLC7A14, GPIHBP1, ZFP41, CORO1B, C1orf54, MROH6, GP5, LRATD2, GAL, MAPK15, COL14A1, ADGRB1, MUC20, TMEM207, ENPP2, TRIM59, LRRC34, GMNC, OTUD7B, C8orf76, DNAAF11, COLEC10, FAM135B, SENP5, ZNF623, BPTF, GFUS, MINDY1, PYCR3, LRCH3, HELZ, SKIL, FER1L6, AGO2, KPNA4, PLD1, ADAMTSL4, MLLT11, FGF3, GABPB2, YEATS2, KNG1, NLGN1, AP2M1, LYPD2, TESMIN, PTP4A3, VPS72, MCL1, GNB4, IFT80, C3orf80, TBL1XR1, DVL3, POLR2H, PRPF3, SEMA6C, SPTSSB, FBXO32, SAMD12, DCUN1D1, HHLA1, ECE2, HAS2, ECM1, RTP1, KCNK9, RFC4, SLC2A2, RNF168, MCF2L2, CCN3, VPS8, EIF4G1, CA14, UTS2B, MTBP, GML, SLITRK3, PI4KB, DYNLT2B, LAMP3, TBC1D10C, THPO, GLI4, PHC3, IL1RAP, APOD, TPRG1, SLA, EHHADH, WDR49, PARP10, SST, MECOM, ACTRT3, ZNF707, PSMD12, MYC, EIF3H, TAF2, LYSMD1, NCEH1, CPT1A, ETV5, KCNMB2, NCBP2, APH1A, MRPL47, NAALADL2, ZNF687, MAFA, ZHX2, RPL35A, NMD3, MCCC1, ZC3H3, HTR3C, MELTF, CLDN16, TP63, KHDRBS3, ANP32E, FADD, B3GALNT1, NDUFB5, BDH1, NDUFB9, MTSS1, SCRIB, LY6K, FETUB, SI, DNAJB11, SPATA16, SOX2, PDCD10, VPS45, GSDMD, ABCF3, FNDC3B, CYRIB, LRRC15, TATDN1, SEC62, ST6GAL1, PSMB4, DNAJC19, PPM1L, RAD9A, PHF20L1, SNTB1, RAD21, IGF2BP2, DGKG, CHRAC1, KCNMB3, GRINA, TFRC, PIGZ, ZHX1, TNFSF10, ENSA, MRPL13, ACTL6A, RTP4, IGHMBP2, C3orf70, DRC9, SLC30A8, CCDC166, ATAD2, TMEM65, PIK3CA, TRPS1, TBCCD1, CCDC50, NDRG1, MAP6D1, LMLN, OTOL1, TTC14, TBC1D31, MRGPRD, TMEM71, NRBP2, MASP1, TIGD5, HORMAD1, SLC45A4, CIART, PTK2, FAM131A, LSG1, NTAQ1, ZNF572, GOLPH3L, PRUNE1, TRA2B, HRG, ZNF696, XXYLT1, ECT2, SLC51A, SELENBP1, PLAAT1, FAM91A1, CLCN2, RPL22L1, PTPRCAP, CTTN, OPA1, WASHC5, RUBCN, CEP19, RNF139, CDC42SE1, GPR160, AHSG, PPP1R2, TIPE2, CTSS, EXT1, C17orf58, SPATC1, MB21D2, HTR3E, VEPH1, RHPN1, JRK, UTP23, TYW2, ZNF639, SENP2, CAMK2N2, MYEOV, COL22A1, ATP13A3, ATP13A4, B3GNT5, USP13, CERS2, PIP5K1A

Column: Data_Sheet_8.XLSX-CNV-Unnamed_25
Caption: and RPPA data to identify key multi-omics features driving different ROS metabolism (Figure 4, **Supplementary Table 8**)  Click here for additional data file
Genes (392): DENND3, GPR160, PDCD10, AGO2, ECT2, TNFRSF11B, ZFP41, SACK1H, SEC62, GNB4, TPRG1, RPL22L1, ATP13A4, ECM1, GAL, SCHIP1, SCNM1, KPNA4, DCUN1D1, POU5F1B, NCBP2, HTR3D, PEX5L, PRPF3, MTBP, BPTF, P3H2, EIF5A2, MCCC1, SLC45A4, NRBP2, B3GALNT1, FAM91A1, TESMIN, PHF20L1, ATP13A3, SPATC1, TYW2, SMCO1, UTP23, HRG, CCND1, RPL35A, JRK, PIGX, PLD1, SOX2, GP5, RNF168, SLC51A, PRUNE1, CLDN1, WDR49, SLC2A2, NOL11, PIGZ, CCDC166, CORO1B, TBL1XR1, PSMB4, SACK1A, RTP1, TMEM65, PIP5K1A, SEMA6C, LYSMD1, FBXO32, LY6L, TSNARE1, ATAD2, OPA1, FGF12, DVL3, OPLAH, GOLPH3L, SST, POLR2H, OC90, MED30, FBXO45, NTAQ1, ZNF696, ST6GAL1, EHHADH, ARL14, YEATS2, LPP, NMD3, USP13, ATP11B, MYNN, CHRAC1, GRINA, CRYGS, UBXN7, SNTB1, ACTL6A, VWA5B2, POGZ, LSG1, B3GNT5, IGHMBP2, VPS72, TBCCD1, TRIB1, PIK3CA, PYDC2, EIF4G1, LRRIQ4, CCDC50, NAPRT, GLI4, TIPE2, VPS45, NSMCE2, PLEKHO1, PPFIA1, TP63, CTSK, DGKG, PI4KB, PAK2, KNG1, GPAA1, LY6H, TBC1D10C, CERS2, EIF4A2, SPTSSB, TMEM71, GHSR, SCRIB, ADCY8, TNFSF10, PARP10, MUC20, CYP11B2, EEF1D, MAPK15, PUF60, PCYT1A, CA14, MB21D2, MRGPRF, TRIM59, RUBCN, NLGN1, KHDRBS3, TMEM41A, EXT1, FAM135B, CDC42SE1, GOLIM4, LTO1, KCNQ3, GPR20, ZC3H3, PYCR3, ACAP2, FXR1, MCF2L2, COLEC10, FYTTD1, MRPL47, CLCN2, ZHX1-C8orf76, LRRC34, HAS2, SAMD7, UTS2B, EFR3A, LY6D, TG, TATDN1, ADAMTSL4, FGF19, ZMAT3, ABCF3, WASHC5, DEPTOR, ARNT, CTTN, RHPN1, ENPP2, CAMK2N2, ADIPOQ, EXOSC4, XXYLT1, SHANK2, EPHB3, MINDY1, ARC, MAFA, SLC30A8, MECOM, TMEM207, GMNC, FGF3, MAP3K13, DLG1, ETV5, CLDN11, DSCC1, FETUB, NDRG1, LRCH3, WDR53, SLA, ZNF623, TAF2, RAD9A, TRAPPC9, RTP4, COL14A1, DERL1, SPATA16, C3orf80, SQLE, NAALADL2, ZDHHC19, ANP32E, KCNK9, CCDC39, EIF3H, THEM6, SERPINI2, AP2M1, RFX5, MAL2, MUC4, TNK2, FNDC3B, LMLN, MRPS21, CEP19, APH1A, TARS2, DNAJB11, DNAAF11, EIF2B5, MYEOV, PTK2, RAD21, FADD, BNIPL, HELZ, PSMD12, ZNF687, GSDMD, LY6E, NDUFB9, RPL39L, PSCA, LAMP3, LIPH, C1orf56, TRPS1, LRRC15, SLURP1, SENP5, GML, IFT80, APOD, KPNA2, ZNF707, ANXA13, BCHE, HORMAD1, NCEH1, PLAAT1, C8orf76, ENSA, BDH1, TRA2B, NRROS, RPRD2, PARL, NDUFB5, PRKCI, MRPL13, THPO, GABPB2, LYPD2, IL12A, OTUD7B, CYRIB, RTP2, OSTN, C17orf58, SLITRK3, PPM1L, ALG3, ZHX2, MELTF, C3orf70, LY6K, BCL6, CPT1A, SKIL, KLHL6, PHC3, TOP1MT, MAGEF1, MASP1, ZNF572, TM4SF19, DNAJC19, MRPL21, SMC4, ACTRT3, RNF139, ZHX1, LRATD2, CPN2, TMOD4, ST3GAL1, MAP6D1, FGF4, CHRD, OTOL1, TMEM212, MLLT11, TFRC, IL1RAP, PLEC, PPP1R2, SERPINI1, HTR3C, SLC7A14, ATP13A5, ANO1, SETDB1, MROH6, AARD, MRGPRD, MCL1, TIGD5, ASAP1, SI, FAM43A, EPPK1, TMEM44, LYNX1, TNIK, TPCN2, ZNF639, AHSG, VEPH1, RFC4, HHLA1, ADGRB1, DRC9, CCN4, KLHL24, ABCC5, ZFAT, KCNMB3, CYP11B1, TTC14, TBC1D31, PTPRCAP, VPS8, PTP4A3, DYNLT2B, LRRC31, CCN3, PSMD2, IGF2BP2, GSDMC, KCNMB2, GPIHBP1, MFN1, FAM131A, KLHL38, SENP2, MYC, SAMD12, SELENBP1, GFUS, HTR3E, CTSS, CLDN16, ANXA9, CIART, ZBBX, FER1L6, ECE2, PSMD4, MTSS1, COL22A1, C1orf54, HES1
